Paper: PMC7498599 (part 14 of 24)
Source: Rummagene, which extracts columns of genes from supplementary tables. Genes are given as human symbols even where the study used another organism, and not in the table's order.

Column: 41467_2020_18508_MOESM11_ESM.xlsx-8cell_DUX-Unnamed_3
Caption: they translocate into the nucleus at the early 1-cell stage in mice39 and the 4-to-**8**  Supplementary Data 8
Genes (1732): AAMP, AAR2, AARS1, AARSD1, AASS, ABAT, ABCB1, ABHD5, ABHD8, ABL2, ABTB2, ACACB, ACAD10, ACAT2, ACBD4, ACO2, ACOT1, ACOT12, ACOT2, ACOT4, ACOXL, ACSL6, ACSM3, ACTA1, ACTL6A, ADAMTS20, ADARB2, ADGRG7, ADK, ADPRM, ADRM1, AFF2, AGAP2, AGFG1, AGFG2, AGO2, AGO4, AGPAT1, AGPAT5, AIMP2, AIP, AK2, AKR1B1, AKTIP, ALDH16A1, ALDH18A1, ALDH1A1, ALDH4A1, ALDOB, ALG8, ALG9, ALKBH1, ALKBH2, ALKBH6, ALPK2, AMBRA1, AMD1, AMIGO2, ANGEL1, ANKMY2, ANKRD27, ANKRD37, ANKRD39, ANKRD44, ANKRD66, ANO3, ANP32A, ANP32D, AOPEP, AP3M1, AP3M2, AP4B1, AP5B1, APEX2, APH1A, APLP1, APLP2, ARHGAP11A, ARHGAP11B, ARHGAP21, ARHGAP26, ARHGAP35, ARHGAP42, ARHGEF37, ARID3B, ARID3C, ARID4A, ARL13B, ARL17A, ARL17B, ARL4D, ARL6, ARL6IP6, ARMC1, ARRB1, ARRDC1, ARRDC4, ARSB, ARX, ASB15, ATF4, ATF7IP, ATF7IP2, ATG16L1, ATG2A, ATG4A, ATG4C, ATOH1, ATOSA, ATOSB, ATP10A, ATP23, ATP2B1, ATP5PF, ATP6V1A, ATP6V1E2, ATPAF2, AURKB, AXDND1, B3GALNT2, B4GALT6, BACC1, BAD, BAHD1, BAIAP2L1, BAK1, BAZ2B, BBS2, BBX, BCAT2, BCHE, BCKDHB, BCL2L1, BCL7B, BEST1, BHLHE22, BHLHE23, BICC1, BLCAP, BLMH, BLOC1S6, BLTP3B, BMP4, BMPR1B, BOD1L1, BOLA3, BOLL, BORA, BORCS5, BPNT1, BRAP, BRCA1, BRD8, BTBD3, BTF3, BZW2, C11orf71, C12orf43, C14orf93, C17orf58, C1GALT1C1, C1QL1, C1orf54, C2orf76, C3orf80, C4orf46, C4orf51, C6orf163, C6orf62, C7orf25, C8orf82, C9orf50, CABIN1, CABS1, CACNB2, CALU, CAMK2A, CAMKK1, CANX, CAPN1, CAPRIN1, CARD14, CARMIL1, CASKIN2, CASP6, CAT, CATSPERD, CATSPERG, CATSPERT, CBARP, CBFB, CBX5, CBX8, CBY2, CC2D1B, CCDC112, CCDC116, CCDC12, CCDC126, CCDC14, CCDC182, CCDC186, CCDC191, CCDC27, CCDC39, CCDC66, CCDC77, CCDC92, CCHCR1, CCL17, CCL28, CCNA1, CCNB2, CCND2, CCNF, CCT4, CCT6A, CCT7, CD200R1, CD200R1L, CD55, CDA, CDC23, CDC25A, CDC42EP2, CDC42EP4, CDC45, CDC6, CDC73, CDCA2, CDCA3, CDH18, CDH3, CDH6, CDH8, CDH9, CDK17, CDK19, CDK2AP2, CDK5, CDK5RAP1, CDKL5, CDNF, CDO1, CDR2, CDS1, CDV3, CELSR3, CENATAC, CENPE, CENPF, CENPI, CENPL, CENPM, CEP192, CEP20, CEP57, CEP83, CEP89, CERS6, CFAP52, CGGBP1, CHAC1, CHD1, CHD6, CHEK2, CHKB, CHRNB3, CHTF18, CHTOP, CHURC1-FNTB, CIB1, CIC, CINP, CKAP2L, CKM, CKS2, CLTA, CLXN, CMA1, CMPK1, CNBP, CNDP1, CNN3, CNOT1, CNOT3, CNOT4, CNOT6L, CNPY4, CNRIP1, CNTLN, COG8, COIL, COL1A2, COMMD10, COMMD4, COPS4, COPZ1, COQ10B, CORO2B, COX14, COX8A, CPNE3, CPNE4, CPSF7, CPTP, CPVL, CREB3L2, CREBRF, CRLF3, CROT, CRYBG3, CRYGC, CRYGN, CRYZ, CRYZL1, CSE1L, CSNK1A1, CSTF2T, CTDNEP1, CTDSPL, CTDSPL2, CTNNBL1, CTPS1, CUL3, CUTA, CXADR, CXCL6, CYB5A, CYLD, CYP46A1, CYP4X1, CYSTM1, CYTH3, DAAM2, DAPK3, DARS2, DBI, DBN1, DBX1, DCAF11, DCAF15, DCAKD, DCDC2, DCLRE1B, DCTN4, DCUN1D2, DCUN1D4, DDB2, DDIT3, DDR2, DDT, DDTL, DDX18, DDX19A, DDX19B, DDX23, DDX4, DDX46, DDX50, DDX56, DEDD2, DEK, DEMA1, DEPDC1, DEPDC1B, DERL1, DERL2, DGAT1, DGCR2, DGKI, DHTKD1, DHX29, DHX38, DHX9, DIDO1, DIS3L, DLC1, DLGAP5, DLX1, DLX3, DMXL1, DNAAF9, DNAJA4, DNAJB11, DNAJB14, DNAJB5, DNAJC10, DNAJC17, DNAJC28, DNAL4, DND1, DNTTIP1, DOK6, DOLPP1, DPH6, DPPA2, DPPA3, DPPA4, DPY19L1, DRC10, DRC3, DSE, DSTN, DTL, DUSP19, DUSP23, DUSP28, DXO, DYNC1I1, E2F3, E2F6, E2F7, E2F8, EAF2, EBF3, ECSIT, EDC3, EFCAB12, EHBP1, EHMT1, EIF3H, EIF4A3, EIF4G2, ELAC2, ELAVL2, ELL2, ELMO1, ELOA, ELOVL3, ELOVL4, EMC6, EMC9, EMCN, EMP2, EMX2, EN2, ENOSF1, EOGT, EOMES, EPB41L5, EPC1, EPC2, EPHB2, EPHX1, ERC2, ERG28, ERICH1, ERICH4, ESPL1, ESRP1, ESRRG, ESYT1, ETAA1, ETFDH, ETV3L, ETV4, EVI5, EXOC1L, EXOC3L2, EXOSC9, EZH1, F11R, FAABTP, FAHD1, FAHD2A, FAIM, FAM110A, FAM117A, FAM124B, FAM131B, FAM135A, FAM135B, FAM221A, FAM222B, FAM32A, FAM76B, FAM78B, FANCM, FARP2, FBXL20, FBXO24, FBXO25, FBXO38, FBXO9, FBXW9, FCHSD1, FDPS, FEZ2, FGD4, FGD6, FGF19, FGFR2, FH, FHOD1, FKBP15, FKBP1B, FKBP3, FLVCR1, FN3KRP, FNTB, FOLR1, FOSB, FOXC2, FOXG1, FOXM1, FOXO1, FRMD4A, FSAF1, FTL, FUZ, FYB2, FZD7, G3BP2, G6PC2, GABRG1, GADD45G, GADL1, GAN, GANAB, GART, GAS2, GAS2L3, GATA6, GBF1, GBP6, GCA, GCDH, GCM1, GCNT1, GCNT2, GDE1, GEMIN2, GEMIN7, GET1-SH3BGR, GET4, GGA1, GGNBP2, GID4, GID8, GJB2, GLCCI1, GLMN, GLMP, GLO1, GLRA1, GLRX5, GLS2, GLUL, GLYATL3, GMFB, GMPPB, GNA14, GNAI2, GNL1, GNPAT, GNPDA1, GORAB, GOT1, GPBP1, GPC3, GPHB5, GPR137, GPR176, GPRC5A, GRWD1, GSK3B, GSTO1, GTF2F1, GTF2F2, GTF2I, GTSE1, GXYLT1, GYS1, H2AC16, H2AC6, H2AX, H2AZ2, H2BC15, H2BC18, H2BC3, H2BW1, H2BW2, H3-3B, H3-4, H3-5, H3C10, H3C6, H4C3, H4C9, HABP4, HAGH, HAP1, HAUS3, HAUS6, HAUS7, HAVCR1, HBS1L, HCK, HDAC1, HDAC10, HEATR4, HECTD2, HELB, HELT, HENMT1, HES1, HEXIM2, HEY1, HHAT, HHIP, HIF1A, HIF3A, HIPK2, HJURP, HK2, HLA-DOB, HLTF, HMCN1, HMCN2, HMG20A, HMG20B, HMGCR, HMGN1, HMGXB4, HMX3, HNRNPA1, HNRNPAB, HNRNPK, HNRNPL, HNRNPUL1, HNRNPUL2, HOMEZ, HOOK1, HOXB9, HOXC13, HOXC9, HPRT1, HROB, HSCB, HSD17B12, HSD17B14, HSF4, HSP90B1, HSPA14, HSPA4, HSPA5, HSPE1-MOB4, HTATIP2, HYAL2, HYKK, IARS1, IARS2, IBTK, ICAM5, ID4, IDH3G, IER2, IER3IP1, IFFO1, IFIT2, IFNL2, IFNL3, IFT122, IFT20, IFT25, IFT27, IFT52, IFT74, IGFBPL1, IGSF9B, IL12RB2, IL13RA2, IL2RG, IL6, IL6ST, ILF3, IMMT, IMP4, IMPDH1, IMPG2, ING1, ING5, INPP5K, INSM2, INTS11, INTS7, IP6K1, IPO11, IPO4, IPO7, IQCB1, IQCJ-SCHIP1, IRAK1BP1, IRAK2, IRF2BP1, IRX1, ISCA2, IST1, ITGA2B, ITGAE, ITLN2, ITPRID2, ITSN1, IVD, IVNS1ABP, IZUMO1, JADE1, JPT2, JUP, KANSL2, KANSL3, KAT6B, KAT7, KATNB1, KATNIP, KCNC3, KCNJ11, KCNMB3, KCNRG, KCTD7, KCTD9, KDM5B, KDM6B, KGD4, KHDRBS1, KHSRP, KIAA0319, KIAA1143, KIF18B, KIF20A, KIF23, KIF24, KIF2C, KIF3A, KLF13, KLF3, KLF6, KLF9, KLHDC4, KLK13, KMT2E, KMT5A, KNSTRN, KPNA4, KPNA5, KPNB1, KRABD1, KRCC1, KRTAP13-1, KRTAP13-2, KRTAP13-4, KXD1, KYNU, LAMP2, LAPTM4A, LAPTM5, LARP1B, LATS1, LBR, LCLAT1, LEF1, LENG1, LEUTX, LGALS1, LGALS4, LGALS8, LHX1, LIMCH1, LIPA, LLGL1, LLPH, LMAN1, LMLN, LNPK, LONP1, LPAR1, LPGAT1, LPO, LRAT, LRBA, LRCH1, LRCH2, LRCH3, LRCH4, LRIG2, LRP8, LRRC20, LRRC24, LRRC37A, LRRC37A2, LRRC37A3, LRRC37B, LRRC40, LRRC42, LSM14A, LSM2, LSM5, LSM6, LSM7, LTBP4, LUC7L3, LYRM2, LYRM7, LYRM9, LZTS1, MACO1, MAD2L1, MAEA, MAEL, MAGOHB, MAN2A1, MAP3K3, MAP9, MAPK9, MAPKBP1, MARCKS, MARK3, MARK4, MARVELD3, MAST2, MASTL, MAT2A, MAT2B, MAU2, MBD2, MBD3L2, MBD3L2B, MBD3L3, MBD3L4, MBD3L5, MBD4, MBIP, MBOAT2, MCCC1, MCCC2, MCM9, MCTS1, MCTS2, MDM2, MED13L, MED17, MED24, MED25, MED29, MED7, MEF2C, MEGF9, MEIOC, MEIS1, MELK, MET, METTL27, MEX3C, MFAP1, MFAP5, MFSD11, MFSD12, MICU1, MIDN, MIGA2, MIIP, MIPOL1, MIS12, MKRN3, MKS1, MLEC, MLIP, MLLT1, MLLT3, MLXIP, MMD, MMUT, MN1, MNS1, MOB1A, MOB1B, MOB4, MOCS1, MON2, MORC2, MOSPD3, MPHOSPH8, MPND, MPP7, MRAP2, MRGBP, MRPL16, MRPL18, MRPL32, MRPL34, MRPL51, MRPS12, MRPS18B, MRPS22, MRPS30, MRPS9, MRS2, MRTFB, MSH2, MSH5, MSL2, MSL3, MT-ATP6, MT3, MTHFD1, MTMR12, MTO1, MTOR, MTREX, MTSS1, MVD, MX1, MXI1, MYCL, MYF5, MYO1D, MYO1E, MZT1, N4BP2L2, NAA50, NABP2, NACA, NACAD, NANOG, NANOGP8, NANOS1, NAPA, NAPEPLD, NBDY, NBR1, NCAPD2, NCAPD3, NCAPH, NCDN, NCKAP1, NDFIP1, NDFIP2, NDST2, NDUFA1, NDUFA6, NDUFB4, NDUFS5, NDUFV2, NEDD4, NEGR1, NELFCD, NELL2, NFAT5, NFATC2IP, NFE2L2, NFYA, NGDN, NGRN, NHERF1, NID2, NIFK, NIP7, NIT2, NKX2-1, NKX3-1, NLK, NLN, NLRP9, NME6, NNT, NOL4, NOLC1, NOM1, NOP56, NOSIP, NOVA1, NPC2, NPFFR2, NPL, NQO1, NR2C2AP, NRDC, NUBP2, NUCB1, NUDC, NUDT16, NUMB, NUP205, NUP43, NUP88, NUS1, NUTF2, NVL, NXT1, NXT2, OARD1, OAS2, OAZ1, OCIAD2, OGFOD2, OGT, OLR1, OPHN1, OPTN, OR10AD1, OR4F16, OR4F21, OR4F29, OR4F3, OR52B4, OR56A3, OR6A2, ORC3, ORMDL2, OSBP, OSBPL6, OSCP1, OSGEPL1, OTUD5, OTUD6B, OTX2, OXR1, P2RX5, P4HB, PAF1, PAICS, PAK2, PAK3, PAPOLA, PAPOLG, PARP2, PARVA, PAWR, PAX3, PAX4, PC, PCDH11X, PCDH11Y, PCDH18, PCDH19, PCDH9, PCED1B, PCIF1, PCMT1, PCNT, PCSK5, PCSK7, PDCD5, PDE1B, PDE3B, PDE4A, PDE4DIP, PDE6C, PDE6D, PDIA4, PDZD2, PDZD8, PEAK1, PEDS1, PENK, PER1, PET100, PEX1, PEX12, PEX2, PFAS, PFDN6, PFKM, PGK1, PGM3, PHF5A, PHF6, PHKG2, PIF1, PIGA, PIGK, PIH1D1, PIK3CA, PIM1, PIM3, PIMREG, PIP4K2A, PIP4K2C, PIR, PITPNM1, PITX2, PKDCC, PKHD1, PLAU, PLCD3, PLEKHG7, PLEKHH3, PLEKHO2, PLK1, PLPP3, PMS1, PMS2, PMVK, PNKP, PNN, PNPT1, PNRC2, POC1B, POC5, POLA1, POLB, POLR3A, POP5, POU2F1, POU3F3, PPARGC1B, PPAT, PPDPF, PPFIBP1, PPIG, PPIL1, PPIP5K1, PPM1J, PPP1R10, PPP1R36, PPP1R3B, PPP2CA, PPP2R1A, PPP3CC, PPP4C, PPP4R3A, PPP6R3, PRADC1, PRAME, PRCP, PRDM13, PRDM14, PRDM2, PRDM7, PREB, PRELID2, PRELP, PRICKLE1, PRKAA1, PRKAB1, PRKACA, PRKAR1A, PRKN, PRMT5, PRP4K, PRPF19, PRPF31, PRPF38A, PRPF40A, PRPSAP2, PRR11, PRR15, PRR3, PRSS12, PRTG, PSAT1, PSEN1, PSMA2, PSMB1, PSME3IP1, PSRC1, PTGES3L-AARSD1, PTOV1, PTPN1, PTPRR, PUM2, PUM3, PURB, PXMP4, PYCR2, QNG1, QSER1, QTMAN, QTRT2, RAB2B, RAB39A, RAB40C, RAB9A, RAC1, RAD51B, RADIL, RAET1G, RAET1L, RALGAPA1, RAP2A, RAP2B, RARB, RARS2, RBBP8, RBM15, RBM23, RBM39, RBM4, RBM48, RBM4B, RBM7, RBPMS, RCBTB2, RCN2, RDH11, RECQL5, REEP1, RELN, RESF1, REXO1, RFWD3, RFX7, RGS17, RGS4, RGS7BP, RGS9BP, RHEB, RHNO1, RHOA, RHOF, RHOV, RIC3, RIMS1, RIMS2, RIN3, RIOK2, RIOX2, RMDN3, RNASE9, RNF113A, RNF126, RNF139, RNF181, RNF214, RNF25, RNF41, RNF5, RNF6, RNFT2, RORB, RP2, RPA3, RPAIN, RPAP2, RPL23, RPL9, RPLP0, RPRD2, RPRM, RPS11, RPS19BP1, RPS20, RPS24, RPS29, RPS6KA2, RPS6KA3, RPS6KA5, RPS6KL1, RPUSD1, RPUSD2, RPUSD3, RRAGB, RRAS2, RRM1, RRN3, RRP12, RRS1, RSBN1L, RSL1D1, RSPH4A, RSPRY1, RSU1, RTL6, RTN2, RTN4, RUBCN, RUFY2, RUVBL2, RWDD2A, S100A8, S100PBP, SAC3D1, SAP30BP, SAP30L, SAPCD2, SARAF, SARS2, SASH1, SCFD1, SCFD2, SCHIP1, SCUBE3, SCYL3, SEC22C, SEC23B, SELENOI, SELENOS, SENP1, SEPHS1, SEPTIN7, SERINC5, SERPINB5, SERTAD1, SETD1B, SETD3, SETMAR, SETX, SF1, SFMBT1, SFR1, SGIP1, SGO2, SGTB, SH2D5, SH3BGR, SH3D19, SHC3, SHC4, SHD, SHOC2, SHOX, SHOX2, SIAE, SIGLEC14, SIGLEC5, SIM1, SIX1, SIX5, SIX6, SKA1, SKA2, SKAP1, SKOR2, SLAIN1, SLC12A1, SLC16A10, SLC16A4, SLC17A1, SLC1A2, SLC1A4, SLC25A17, SLC25A26, SLC25A28, SLC25A35, SLC25A44, SLC26A4, SLC30A3, SLC30A6, SLC33A1, SLC34A2, SLC35G2, SLC37A4, SLC38A1, SLC39A8, SLC39A9, SLC43A2, SLC46A2, SLC47A2, SLC4A2, SLC51A, SLC9A5, SLC9A9, SLC9B2, SLU7, SMAD2, SMAP2, SMARCA2, SMARCE1, SMC5, SMDT1, SMG7, SMIM19, SMNDC1, SMO, SNCA, SNRK, SNRNP35, SNRPF, SNTB2, SNU13, SNUPN, SNW1, SNX11, SNX2, SOCS1, SON, SORT1, SOX4, SOX6, SP3, SP5, SP9, SPA17, SPAG7, SPATA31F1, SPATA7, SPC25, SPCS3, SPDYA, SPDYC, SPDYE1, SPDYE11, SPDYE13, SPDYE14, SPDYE15, SPDYE16, SPDYE17, SPDYE2, SPDYE21, SPDYE2B, SPDYE3, SPDYE4, SPDYE5, SPDYE6, SPDYE8, SPDYE9, SPMAP2L, SPMIP5, SPOUT1, SPPL2B, SPRING1, SPRY1, SPSB3, SPTY2D1, SPX, SREBF1, SRPK2, SRSF10, SRSF2, SSBP3, SSPN, SSR4, SSU72L1, SSU72L2, SSU72L3, SSU72L4, SSU72L5, SSU72L6, SSX1, SSX2, SSX2B, SSX3, SSX4, SSX4B, SSX5, SSX7, ST3GAL5, STEAP1, STEAP1B, STEEP1, STIM1, STIP1, STK35, STK36, STK4, STPG1, STPG2, STX10, STX3, STX5, STX8, STXBP3, STXBP5, STXBP5L, SUCLA2, SUCO, SUGP1, SULF2, SUN2, SUOX, SUPT3H, SUPT4H1, SUSD1, SUZ12, SYCP1, SYCP3, SYNGAP1, SYNJ2, SYNM, TAB2, TAF1, TAF1B, TAF1L, TAF6, TAF8, TAOK1, TARS2, TAT, TAX1BP3, TBC1D1, TBC1D15, TBC1D30, TBK1, TBP, TBX18, TCAF1, TCERG1, TCF19, TCF3, TCP1, TCTA, TDRD3, TDRD6, TDRD9, TDRKH, TECR, TEF, TENM3, TERB2, TERF2IP, TES, TESK1, TESK2, TFPT, THAP4, THRAP3, THUMPD1, THUMPD2, TIAL1, TIFA, TIGAR, TIGD2, TIMM22, TKT, TKTL1, TLE4, TLR3, TM4SF1, TM4SF18, TMA7, TMED9, TMEFF2, TMEM144, TMEM170B, TMEM201, TMEM214, TMEM218, TMEM232, TMEM45A, TMEM63B, TMEM67, TMEM70, TMT1A, TMUB2, TNFAIP1, TNFAIP6, TOE1, TOM1, TOM1L1, TOM1L2, TOMM40, TOMM7, TOP2A, TOX4, TPD52L2, TPX2, TRADD, TRANK1, TRAPPC13, TREM1, TREM2, TRIM2, TRIM36, TRIM37, TRIM43, TRIM43B, TRIR, TRMT1L, TRMT6, TRMT61B, TRNAU1AP, TROAP, TRPM3, TRPM6, TSEN54, TSLIG3C, TSN, TSPAN13, TSPAN14, TSPAN3, TSPAN31, TSPAN5, TSSK1B, TTC17, TTC9B, TTC9C, TTF2, TTI2, TUBA1B, TUBA3D, TUBB4B, TULP2, TWIST2, TXLNA, TXNIP, TXNL4B, TYSND1, TYW3, UBALD2, UBAP2, UBB, UBE2B, UBE2C, UBE2E3, UBE2G2, UBE2U, UBL4A, UBN2, UBP1, UBTD2, UBTFL1, UBXN1, UFD1, UHRF1, ULBP1, ULBP2, ULBP3, UNC13B, UNCX, UNK, UPF2, UPK2, UQCC3, UQCR10, USF3, USP1, USP10, USP12, USP39, USP47, USP49, USP5, USP54, UVRAG, UXT, VAPA, VASH2, VAX1, VCP, VDAC3, VDR, VEZT, VMA22, VN1R4, VPS16, VPS25, VPS26B, VPS36, VPS39, VPS54, VSNL1, WASL, WDR12, WDR17, WDR19, WDR46, WDR72, WDR76, WDR87, WFDC3, WHAMM, WHR1, WLS, WNT2B, WNT3, XAB2, XCL1, XCL2, XRCC5, YARS1, YARS2, YDJC, YJEFN3, YKT6, YME1L1, YPEL2, YTHDC1, YTHDC2, YWHAZ, ZBED5, ZBTB10, ZBTB11, ZBTB21, ZBTB5, ZBTB7A, ZBTB8B, ZC3H14, ZC3H18, ZCCHC14, ZCCHC2, ZDHHC14, ZDHHC16, ZFAND4, ZFP3, ZFP91, ZFYVE19, ZIC3, ZIC5, ZMAT5, ZMIZ2, ZNF106, ZNF12, ZNF213, ZNF217, ZNF227, ZNF263, ZNF280B, ZNF296, ZNF300, ZNF335, ZNF37A, ZNF418, ZNF438, ZNF444, ZNF446, ZNF503, ZNF526, ZNF534, ZNF561, ZNF562, ZNF565, ZNF574, ZNF579, ZNF580, ZNF581, ZNF586, ZNF608, ZNF609, ZNF622, ZNF646, ZNF654, ZNF668, ZNF768, ZNF827, ZNF845, ZNHIT2, ZNHIT3, ZNHIT6, ZNRF2, ZSWIM1, ZUP1

Column: 41467_2020_18508_MOESM11_ESM.xlsx-8cell_GSC-Unnamed_1
Caption: they translocate into the nucleus at the early 1-cell stage in mice39 and the 4-to-**8**  Supplementary Data 8
Genes (606): ABHD3, ABHD8, ACBD4, ACSM3, ACTN1, ACTR5, ACVR2B, ACY1, ADAR, AFF4, AGBL5, AHR, AK7, AKR1C4, ALDOB, ALKBH1, ALX1, AMD1, AMDHD1, AMMECR1L, ANKRD34B, ANKRD44, ANKS1A, ARAF, ARHGAP18, ARHGAP26, ARHGEF4, ARL9, ARNT, ASB6, ASF1A, ATCAY, ATF1, ATG14, ATP10A, ATP13A5, ATP5MC3, AVL9, B4GALT6, B4GAT1, BBS2, BBS7, BFAR, BICDL1, BLOC1S1, BLTP3A, BLTP3B, BMPR2, BRCA1, BRD8, BRF1, BTBD3, BTG1, BZW1, CAB39L, CABP4, CADM3, CALB1, CANX, CASP8AP2, CASR, CBX3, CCAR1, CCDC12, CCDC136, CCDC141, CCDC27, CCDC39, CCDC9, CCNH, CCNT2, CCSAP, CD44, CDC123, CDC42EP3, CDC50B, CDC7, CDCA8, CDHR3, CDK17, CDK6, CDR2, CDS1, CEBPZOS, CELF6, CENPK, CENPS, CEP135, CEP55, CFAP299, CFI, CGN, CISD2, CNDP1, CNOT1, CNOT6L, CNRIP1, CNTFR, CNTLN, COG6, COG8, COIL, COL17A1, COMMD1, COQ3, COXFA4L2, CPLX3, CPSF2, CREB3, CREB3L1, CROCC, CROT, CRYBG2, CSNK1G3, CSRNP2, CTBS, CTDSPL2, CTNNBL1, CTPS2, CUX1, CXCR4, CYP26A1, CYP27A1, DAAM2, DBF4, DCK, DCTN1, DCUN1D5, DDX10, DDX54, DEPDC7, DHODH, DHRS11, DICER1, DLX1, DNAJC17, DNAJC25, DNAL1, DNTTIP2, DOCK5, DPPA2, DSE, DTHD1, DTX4, DUSP26, DUSP5, E2F6, EAPP, EDC4, EEF1AKMT3, EIF3H, EIF4A2, ELF5, ELL2, ELOVL6, EME1, EMSY, ENTREP2, ENTREP3, EPB41L2, EPB41L5, EPG5, EPHX1, ERCC3, ETF1, EXOC8, FAM177A1, FAM187A, FANCC, FASTKD3, FAT1, FAT4, FAU, FBXL12, FBXO36, FBXO45, FDFT1, FDX1, FGD4, FGFBP3, FIBCD1, FMO5, FOCAD, FOXI3, FRMD4A, FURIN, FZD6, GABPB1, GABRA1, GART, GBA3, GCLM, GCNT4, GKAP1, GLMN, GLO1, GM2A, GMPPA, GNPTAB, GOSR2, GOT2, GPBP1, GPR152, GRIPAP1, GSPT1, GSTCD, GTF2F1, GTF2IRD1, HAP1, HAX1, HBQ1, HCK, HDAC5, HERPUD2, HLF, HMX3, HNRNPA2B1, HNRNPL, HPS4, ICAM5, IFT25, IL17F, IMPDH1, INAFM1, INSYN2A, INTS12, INTS8, IQCK, IRAK2, IRAK4, IRF2BP2, ITGA2B, IVNS1ABP, JAK3, JPT2, KAT2B, KDM5A, KHDRBS1, KIF20A, KIF24, KIF2A, KIFC1, KLF3, KLF4, KLHL14, KLHL41, KMT2C, KNL1, KNOP1, LARP4, LCA5L, LDLRAD3, LENG1, LHX2, LMAN2L, LMO2, LPAR1, LRBA, LRCH3, LRP1, LRP12, LRRC28, LRRC42, LRRC58, LXN, LZTS1, MAB21L1, MAD2L1, MAGOHB, MANBA, MANBAL, MAPK1IP1L, MARCHF7, MBIP, MCCC1, MCM10, MCOLN1, MCU, MED17, MED24, MED7, MEGF8, MEIOC, METTL1, METTL21A, METTL24, MFAP1, MGAT1, MICAL3, MIEF2, MKS1, MMUT, MNAT1, MOCS1, MOGS, MOSPD3, MRPL11, MRPL27, MRPL34, MRPL49, MRPS10, MSL3, MT2A, MTIF2, MTR, MTRF1L, MTRR, MUL1, NAA30, NAAA, NACA, NACC1, NANOG, NBR1, NCBP2, NCBP2AS2, NCOA6, NDUFAF4, NDUFB1, NHP2, NIP7, NIPA2, NOB1, NOS2, NPEPPS, NPR1, NR1I3, NRBF2, NT5C2, NT5DC1, NUCLEOLIN, NUDT21, NUDT3, NUDT5, NUP107, NUP205, OBI1, ODF1, OGA, OGFOD1, OLIG2, OPTN, OR8D2, PAIP2B, PARD3, PATL1, PCDH1, PCDH10, PCED1B, PCLO, PCSK4, PCYT1B, PDCD2L, PDCL3, PDE4A, PDIK1L, PDZK1IP1, PEX26, PGAM5, PGAP4, PHF14, PHF20, PHF21B, PHF23, PI4KB, PIF1, PIGZ, PIK3C2A, PITX2, PLAC8, PLCD3, PLXNC1, PNKD, POC1A, POF1B, POGLUT3, POLH, POLR1C, POM121L2, POR, PORCN, PPA1, PPARD, PPP1CB, PPP1R36, PPP3CC, PPP4R3C, PPWD1, PRAF2, PRAME, PRDM2, PRKAR1A, PROCA1, PROS1, PRPF39, PRPH2, PRRC2C, PRRX2, PRTG, PSMA3, PSMD12, PTAR1, PTPN11, PYCR2, QTMAN, RAB11FIP2, RAB2A, RAB30, RALGPS2, RANGRF, RAP1GAP2, RAPH1, RBBP4, RBM10, RBM14, RBM39, RBM43, RBM6, RBPJ, RC3H1, RCC1, RCC1L, REEP6, RGS7BP, RHOBTB3, RHPN2, RIOK2, RITA1, RNF168, RNF180, RNF187, RNF25, RPAP2, RPL17, RPL26, RPL4, RPP40, RPS27L, RPS4Y1, RPS6KA1, RRS1, RUFY1, RUSC2, S100A8, SAC3D1, SAFB2, SALL2, SAMD8, SCAF8, SCG3, SCN3B, SDF2, SERPINB8, SFMBT2, SFSWAP, SFXN4, SGIP1, SGO1, SH3BP5L, SHB, SHQ1, SKA2, SLC10A7, SLC12A4, SLC12A8, SLC25A17, SLC25A2, SLC25A27, SLC25A40, SLC30A10, SLC30A3, SLC35A2, SLC38A7, SLC39A8, SLC41A2, SLC46A2, SLC51A, SLC68A1, SLC6A5, SLC9A9, SLIRP, SLX9, SMAD6, SMAP2, SMIM20, SNRPE, SNX22, SON, SOS1, SOX14, SOX15, SOX6, SPMIP11, SPRED2, SPRTN, SRPK2, SRRD, SRSF12, SRSF3, SSBP1, SSPN, STK36, STK38, STN1, STPG2, STUM, SUCLA2, SULT1C4, SUOX, SUPT6H, SVEP1, SVIL, SYNC, SYNE1, SYNE3, SYNJ1, TAF11, TAF1B, TBC1D1, TBC1D10A, TBC1D10B, TBPL1, TDRD1, TECPR1, TEX261, TFIP11, TGFA, THAP11, THAP3, TIA1, TIMM8A, TINAG, TJP3, TKT, TLK1, TLN1, TM4SF5, TMEM171, TMEM177, TMEM192, TMEM209, TMEM222, TMEM33, TMEM70, TMEM82, TMOD4, TOB2, TRIB1, TRIM34, TRIM39, TRMT1, TRMT6, TRMT61B, TRNAU1AP, TSGA10, TSLIG1, TSPAN2, TSPAN9, TUB, TUT7, TWF1, UBA1, UBE2G2, UBE2N, UBN2, UNK, USH2A, USP26, USP43, VCP, VPS9D1, WDR12, WDR53, WDR70, WDR76, WSCD1, WWP2, XAF1, XPO5, XTBD1, YARS2, YIPF3, YIPF5, YPEL2, ZC3H18, ZCCHC12, ZDHHC14, ZDHHC20, ZFYVE19, ZMYND11, ZNF140, ZNF217, ZNF226, ZNF248, ZNF276, ZNF280B, ZNF300, ZNF318, ZNF575, ZNF618, ZNF770, ZNHIT3, ZSCAN26, ZSWIM1, ZSWIM2, ZWILCH

Column: 41467_2020_18508_MOESM11_ESM.xlsx-8cell_GSC-Unnamed_2
Caption: they translocate into the nucleus at the early 1-cell stage in mice39 and the 4-to-**8**  Supplementary Data 8
Genes (635): ABHD14A-ACY1, ABHD3, ABHD8, ACBD4, ACOT6, ACSM3, ACTN1, ACTR5, ACVR2B, ACY1, ADAR, ADK, AFF4, AGBL5, AHR, AIRIM, AK7, ALDOB, ALKBH1, ALX1, AMD1, AMDHD1, AMMECR1L, ANG, ANKRD34B, ANKRD44, ANKS1A, APOL1, APOL2, APOL3, APOL4, ARAF, ARHGAP18, ARHGAP26, ARHGEF4, ARL9, ARNT, ASB6, ASF1A, ATCAY, ATF1, ATG14, ATP10A, ATP13A5, ATP5MC3, AVL9, B4GALT6, B4GAT1, BBS1, BBS2, BBS7, BFAR, BICDL1, BLOC1S1, BLTP3A, BLTP3B, BMPR2, BRCA1, BRD8, BRF1, BTBD3, BTG1, BZW1, C1orf174, C2orf42, C6orf136, C7orf57, C8orf48, CAB39L, CABP4, CADM3, CALB1, CANX, CASP8AP2, CASR, CCAR1, CCDC12, CCDC136, CCDC141, CCDC27, CCDC39, CCDC9, CCNB2, CCNH, CCNT2, CCSAP, CD44, CDC123, CDC42EP3, CDC50B, CDC7, CDCA8, CDHR3, CDK17, CDK6, CDR2, CDS1, CEBPZOS, CELF6, CENPK, CENPS, CEP135, CEP55, CFI, CISD2, CLMB, CNDP1, CNOT1, CNOT6L, CNRIP1, CNTFR, CNTLN, COG6, COG8, COIL, COL17A1, COMMD1, COQ3, COXFA4L2, CPLX3, CPNE4, CPSF2, CREB3, CREB3L1, CROCC, CROT, CRYBG2, CSNK1G3, CSRNP2, CTBS, CTDSPL2, CTNNBL1, CTPS2, CUX1, CXCR4, CYP26A1, CYP27A1, DAAM2, DBF4, DCK, DCTN1, DCUN1D5, DDA1, DDX10, DDX54, DEPDC7, DHODH, DHRS11, DICER1, DLX1, DMD, DNAJC17, DNAJC25, DNAJC25-GNG10, DNTTIP2, DOCK5, DPPA2, DSE, DTHD1, DTX4, DUSP26, DUSP5, E2F6, EAPP, EDC4, EEF1AKMT3, EIF3H, ELF5, ELL2, ELOVL6, EME1, EMSY, ENTREP2, ENTREP3, EPB41L2, EPB41L5, EPG5, EPHX1, ERCC3, ETF1, EXOC8, FAM177A1, FAM187A, FANCC, FASTKD3, FAT1, FAT4, FBXL12, FBXO36, FBXO45, FDFT1, FDX1, FGD4, FIBCD1, FKBP1A, FKBP1C, FMO5, FOCAD, FOXI3, FRMD4A, FTCDNL1, FUNDC1, FURIN, FZD6, GABPB1, GABRA1, GART, GBA3, GCLM, GCNT4, GKAP1, GLMN, GLO1, GM2A, GMPPA, GNPTAB, GOSR2, GOT2, GPBP1, GPR152, GRIPAP1, GSPT1, GSTCD, GTF2F1, GTF2F2, GTF2IRD1, GUSB, HAP1, HAX1, HBQ1, HCK, HDAC5, HERPUD2, HLF, HMX3, HNRNPA2B1, HNRNPL, HPS4, HS3ST4, ICAM5, IFT25, IL17F, IMPDH1, INAFM1, INSYN2A, INTS12, INTS8, IQCK, IRAK2, IRAK4, IRF2BP2, ITGA2B, IVNS1ABP, JAK3, JPT2, KAT2B, KAZN, KDM5A, KHDRBS1, KIF20A, KIF24, KIF2A, KIFC1, KLF3, KLF4, KLHL14, KLHL41, KMT2C, KNL1, KNOP1, LARP4, LCA5L, LDLRAD3, LENG1, LHX2, LMAN2L, LMO2, LPAR1, LRBA, LRCH3, LRP1, LRP12, LRRC28, LRRC42, LRRC58, LXN, LZTS1, MAB21L1, MAD2L1, MAGOHB, MANBA, MANBAL, MAPK1IP1L, MARCHF7, MBIP, MCCC1, MCM10, MCOLN1, MCU, MED17, MED24, MED7, MEGF8, MEIOC, METTL1, METTL21A, METTL24, MFAP1, MGAT1, MICAL3, MIEF2, MKS1, MMUT, MNAT1, MOCS1, MOGS, MOSPD3, MRPL11, MRPL27, MRPL34, MRPL49, MRPS10, MSL3, MTIF2, MTR, MTRF1L, MTRR, MUL1, NAA30, NAAA, NACA, NACC1, NANOG, NANOGP8, NBR1, NCBP2, NCBP2AS2, NCOA6, NDUFAF4, NDUFB1, NHP2, NIP7, NIPA2, NOB1, NOS2, NPEPPS, NPR1, NR1I3, NRBF2, NT5C2, NT5DC1, NUCLEOLIN, NUDT21, NUDT3, NUDT5, NUP107, NUP205, OBI1, ODC1, ODF1, OGA, OGFOD1, OLIG2, OPTN, OR8D2, PAIP2B, PARD3, PATL1, PCDH1, PCDH10, PCDHGA11, PCDHGA12, PCED1B, PCLO, PCSK4, PCYT1B, PDCD2L, PDCL3, PDE4A, PDIK1L, PDZK1IP1, PEX26, PGAM5, PGAP4, PHF14, PHF20, PHF21B, PHF23, PI4KB, PIF1, PIK3C2A, PITX2, PLCD3, PLXNC1, PNKD, POC1A, POF1B, POGLUT3, POLH, POLR1C, POM121L2, POR, PORCN, PPA1, PPARD, PPP1CB, PPP1R36, PPP3CC, PPP4R3C, PPWD1, PRAF2, PRAME, PRDM2, PRKAR1A, PROCA1, PROS1, PRPF39, PRPH2, PRRC2C, PRRX2, PRTG, PSMA3, PSMD12, PTAR1, PTPN11, PYCR2, QTMAN, RAB11FIP2, RAB2A, RAB30, RAET1G, RAET1L, RALGPS2, RANGRF, RAP1GAP2, RAPH1, RBBP4, RBM10, RBM14, RBM39, RBM43, RBM6, RBPJ, RC3H1, RCC1, RCC1L, REEP6, RGS7BP, RHOBTB3, RHPN2, RIOK2, RITA1, RNF168, RNF180, RNF187, RNF25, RPAP2, RPL26, RPL4, RPP40, RPS27L, RPS4X, RPS6KA1, RRS1, RUFY1, RUSC2, S100A8, SAC3D1, SAFB2, SALL2, SAMD8, SCAF8, SCG3, SCN3B, SDF2, SERPINB8, SFMBT2, SFSWAP, SFXN4, SGIP1, SGO1, SH3BP5L, SHB, SHQ1, SKA2, SLC10A7, SLC12A4, SLC12A8, SLC25A17, SLC25A2, SLC25A27, SLC25A40, SLC30A10, SLC30A3, SLC35A2, SLC38A7, SLC39A8, SLC41A2, SLC46A2, SLC51A, SLC68A1, SLC6A5, SLC9A9, SLX9, SMAD6, SMAP2, SMIM20, SNRPE, SNX22, SON, SOS1, SOX14, SOX15, SOX6, SPMIP11, SPRED2, SPRTN, SRPK2, SRRD, SRSF12, SRSF3, SSBP1, SSPN, STK36, STN1, STPG2, STUM, SUCLA2, SULT1A1, SULT1A2, SUOX, SUPT6H, SVEP1, SVIL, SYNC, SYNE1, SYNE3, SYNJ1, TAF11, TAF1B, TBC1D1, TBC1D10A, TBC1D10B, TBP, TBPL1, TDRD1, TECPR1, TFIP11, TGFA, THAP11, THAP3, TIA1, TIMM8A, TINAG, TJP3, TKT, TLK1, TLN1, TM4SF5, TMEM171, TMEM177, TMEM192, TMEM209, TMEM222, TMEM33, TMEM70, TMEM82, TMOD4, TOB2, TRIB1, TRIM34, TRIM39, TRIM6-TRIM34, TRMT1, TRMT6, TRMT61B, TRNAU1AP, TSGA10, TSLIG1, TSPAN2, TSPAN9, TUB, TUT7, TWF1, UBA1, UBE2G2, UBN2, UBTFL1, ULBP1, ULBP2, ULBP3, UNK, USH2A, USP29, USP43, VCP, VN1R4, VPS9D1, WDR12, WDR36, WDR53, WDR70, WDR76, WSCD1, WWP2, XAF1, XPO5, XTBD1, YARS2, YIPF3, YIPF5, YPEL2, ZC3H18, ZCCHC12, ZCCHC18, ZDHHC14, ZDHHC20, ZFYVE19, ZMYND11, ZNF140, ZNF217, ZNF226, ZNF248, ZNF276, ZNF280B, ZNF300, ZNF318, ZNF575, ZNF618, ZNF770, ZNHIT3, ZSCAN26, ZSWIM1, ZSWIM2, ZWILCH

Column: 41467_2020_18508_MOESM11_ESM.xlsx-8cell_GSC-Unnamed_3
Caption: they translocate into the nucleus at the early 1-cell stage in mice39 and the 4-to-**8**  Supplementary Data 8
Genes (637): ABHD14A-ACY1, ABHD3, ABHD8, ACBD4, ACOT6, ACSM3, ACTN1, ACTR5, ACVR2B, ACY1, ADAR, ADK, AFF4, AGBL5, AHR, AIRIM, AK7, ALDOB, ALKBH1, ALX1, AMD1, AMDHD1, AMMECR1L, ANG, ANKRD34B, ANKRD44, ANKS1A, APOL1, APOL2, APOL3, APOL4, ARAF, ARHGAP18, ARHGAP26, ARHGEF4, ARL9, ARNT, ASB6, ASF1A, ATCAY, ATF1, ATG14, ATP10A, ATP13A5, ATP5MC3, AVL9, B4GALT6, B4GAT1, BBS1, BBS2, BBS7, BFAR, BICDL1, BLOC1S1, BLTP3A, BLTP3B, BMPR2, BRCA1, BRD8, BRF1, BTBD3, BTG1, BZW1, C1orf174, C2orf42, C6orf136, C7orf57, C8orf48, CAB39L, CABP4, CADM3, CALB1, CANX, CASP8AP2, CASR, CCAR1, CCDC12, CCDC136, CCDC141, CCDC27, CCDC39, CCDC9, CCNB2, CCNH, CCNT2, CCSAP, CD44, CDC123, CDC42EP3, CDC50B, CDC7, CDCA8, CDHR3, CDK17, CDK6, CDR2, CDS1, CEBPZOS, CELF6, CENPK, CENPS, CEP135, CEP55, CFI, CISD2, CLMB, CNDP1, CNOT1, CNOT6L, CNRIP1, CNTFR, CNTLN, COG6, COG8, COIL, COL17A1, COMMD1, COQ3, COXFA4L2, CPLX3, CPNE4, CPSF2, CREB3, CREB3L1, CROCC, CROT, CRYBG2, CSNK1G3, CSRNP2, CTBS, CTDSPL2, CTNNBL1, CTPS2, CUX1, CXCR4, CYP26A1, CYP27A1, DAAM2, DBF4, DCK, DCTN1, DCUN1D5, DDA1, DDX10, DDX54, DEPDC7, DHODH, DHRS11, DICER1, DLX1, DMD, DNAJC17, DNAJC25, DNAJC25-GNG10, DNTTIP2, DOCK5, DPPA2, DSE, DTHD1, DTX4, DUSP26, DUSP5, E2F6, EAPP, EDC4, EEF1AKMT3, EIF3H, ELF5, ELL2, ELOVL6, EME1, EMSY, ENTREP2, ENTREP3, EPB41L2, EPB41L5, EPG5, EPHX1, ERCC3, ETF1, EXOC8, FAM177A1, FAM187A, FANCC, FASTKD3, FAT1, FAT4, FBXL12, FBXO36, FBXO45, FDFT1, FDX1, FGD4, FIBCD1, FKBP1A, FKBP1C, FMO5, FOCAD, FOXI3, FRMD4A, FTCDNL1, FUNDC1, FURIN, FZD6, GABPB1, GABRA1, GART, GBA3, GCLM, GCNT4, GKAP1, GLMN, GLO1, GM2A, GMPPA, GNPTAB, GOSR2, GOT2, GPBP1, GPR152, GRIPAP1, GSPT1, GSTCD, GTF2F1, GTF2F2, GTF2IRD1, GUSB, HAP1, HAX1, HBQ1, HCK, HDAC5, HERPUD2, HLF, HMX3, HNRNPA2B1, HNRNPL, HPS4, HS3ST4, ICAM5, IFT25, IL17F, IMPDH1, INAFM1, INSYN2A, INTS12, INTS8, IQCK, IRAK2, IRAK4, IRF2BP2, ITGA2B, IVNS1ABP, JAK3, JPT2, KAT2B, KAZN, KDM5A, KHDRBS1, KIF20A, KIF24, KIF2A, KIFC1, KLF3, KLF4, KLHL14, KLHL41, KMT2C, KNL1, KNOP1, LARP4, LCA5L, LDLRAD3, LENG1, LHX2, LMAN2L, LMO2, LPAR1, LRBA, LRCH3, LRP1, LRP12, LRRC28, LRRC42, LRRC58, LXN, LZTS1, MAB21L1, MAD2L1, MAGOHB, MANBA, MANBAL, MAPK1IP1L, MARCHF7, MBIP, MCCC1, MCM10, MCOLN1, MCU, MED17, MED24, MED7, MEGF8, MEIOC, METTL1, METTL21A, METTL24, MFAP1, MGAT1, MICAL3, MIEF2, MKS1, MMUT, MNAT1, MOCS1, MOGS, MOSPD3, MRPL11, MRPL27, MRPL34, MRPL49, MRPS10, MSL3, MT-ATP6, MT-ND4L, MTIF2, MTR, MTRF1L, MTRR, MUL1, NAA30, NAAA, NACA, NACC1, NANOG, NANOGP8, NBR1, NCBP2, NCBP2AS2, NCOA6, NDUFAF4, NDUFB1, NHP2, NIP7, NIPA2, NOB1, NOS2, NPEPPS, NPR1, NR1I3, NRBF2, NT5C2, NT5DC1, NUCLEOLIN, NUDT21, NUDT3, NUDT5, NUP107, NUP205, OBI1, ODC1, ODF1, OGA, OGFOD1, OLIG2, OPTN, OR8D2, PAIP2B, PARD3, PATL1, PCDH1, PCDH10, PCDHGA11, PCDHGA12, PCED1B, PCLO, PCSK4, PCYT1B, PDCD2L, PDCL3, PDE4A, PDIK1L, PDZK1IP1, PEX26, PGAM5, PGAP4, PHF14, PHF20, PHF21B, PHF23, PI4KB, PIF1, PIK3C2A, PITX2, PLCD3, PLXNC1, PNKD, POC1A, POF1B, POGLUT3, POLH, POLR1C, POM121L2, POR, PORCN, PPA1, PPARD, PPP1CB, PPP1R36, PPP3CC, PPP4R3C, PPWD1, PRAF2, PRAME, PRDM2, PRKAR1A, PROCA1, PROS1, PRPF39, PRPH2, PRRC2C, PRRX2, PRTG, PSMA3, PSMD12, PTAR1, PTPN11, PYCR2, QTMAN, RAB11FIP2, RAB2A, RAB30, RAET1G, RAET1L, RALGPS2, RANGRF, RAP1GAP2, RAPH1, RBBP4, RBM10, RBM14, RBM39, RBM43, RBM6, RBPJ, RC3H1, RCC1, RCC1L, REEP6, RGS7BP, RHOBTB3, RHPN2, RIOK2, RITA1, RNF168, RNF180, RNF187, RNF25, RPAP2, RPL26, RPL4, RPP40, RPS27L, RPS4X, RPS6KA1, RRS1, RUFY1, RUSC2, S100A8, SAC3D1, SAFB2, SALL2, SAMD8, SCAF8, SCG3, SCN3B, SDF2, SERPINB8, SFMBT2, SFSWAP, SFXN4, SGIP1, SGO1, SH3BP5L, SHB, SHQ1, SKA2, SLC10A7, SLC12A4, SLC12A8, SLC25A17, SLC25A2, SLC25A27, SLC25A40, SLC30A10, SLC30A3, SLC35A2, SLC38A7, SLC39A8, SLC41A2, SLC46A2, SLC51A, SLC68A1, SLC6A5, SLC9A9, SLX9, SMAD6, SMAP2, SMIM20, SNRPE, SNX22, SON, SOS1, SOX14, SOX15, SOX6, SPMIP11, SPRED2, SPRTN, SRPK2, SRRD, SRSF12, SRSF3, SSBP1, SSPN, STK36, STN1, STPG2, STUM, SUCLA2, SULT1A1, SULT1A2, SUOX, SUPT6H, SVEP1, SVIL, SYNC, SYNE1, SYNE3, SYNJ1, TAF11, TAF1B, TBC1D1, TBC1D10A, TBC1D10B, TBP, TBPL1, TDRD1, TECPR1, TFIP11, TGFA, THAP11, THAP3, TIA1, TIMM8A, TINAG, TJP3, TKT, TLK1, TLN1, TM4SF5, TMEM171, TMEM177, TMEM192, TMEM209, TMEM222, TMEM33, TMEM70, TMEM82, TMOD4, TOB2, TRIB1, TRIM34, TRIM39, TRIM6-TRIM34, TRMT1, TRMT6, TRMT61B, TRNAU1AP, TSGA10, TSLIG1, TSPAN2, TSPAN9, TUB, TUT7, TWF1, UBA1, UBE2G2, UBN2, UBTFL1, ULBP1, ULBP2, ULBP3, UNK, USH2A, USP29, USP43, VCP, VN1R4, VPS9D1, WDR12, WDR36, WDR53, WDR70, WDR76, WSCD1, WWP2, XAF1, XPO5, XTBD1, YARS2, YIPF3, YIPF5, YPEL2, ZC3H18, ZCCHC12, ZCCHC18, ZDHHC14, ZDHHC20, ZFYVE19, ZMYND11, ZNF140, ZNF217, ZNF226, ZNF248, ZNF276, ZNF280B, ZNF300, ZNF318, ZNF575, ZNF618, ZNF770, ZNHIT3, ZSCAN26, ZSWIM1, ZSWIM2, ZWILCH
